Source: Rummagene, which extracts columns of genes from supplementary tables. Genes are given as human symbols even where the study used another organism, and not in the table's order.

Genes (18): KARS1 NARS1 VARS1 RARS1 TARS1 LARS1 AIMP2 AARS1 IARS1 WARS1 CARS1 HARS1 DARS1 EEF1E1 YARS1 EPRS1 FARSA AIMP1
Column: pone.0040960.s027.xls-CollateInfo-arstype00; pone.0040960.s025.xls-TableS2-Unnamed_1
Caption: trait and to explore the patterns of gene-class association. In this analysis, 16 DTGs (**Table S4**)  16 DTGs correlated with three subgroups of ARSN. (XLS)  Click here for additional data file

Genes (13): NFKB1 CYP1A2 CCN2 VKORC1 YY1 HLA-B NF1 TGFB2 KRAS NR3C1 UBE2I TP53 MARCKS
Column: pone.0040960.s027.xls-TableS4-Unnamed_5
Caption: trait and to explore the patterns of gene-class association. In this analysis, 16 DTGs (**Table S4**)  16 DTGs correlated with three subgroups of ARSN. (XLS)  Click here for additional data file

Genes (100): CCT3 PRSS2 HSPA8 NF1 PTPRC ENO1 THRA PRKCA POLR2L KPNA2 SYNCRIP TRAF2 PRKDC MLH1 NEDD4L POU5F1 MARCKS ZEB1 ATP5F1C PABPC1 GANAB ESR1 ACTG1 EPS8 SMARCA4 VARS1 KIT TYMP DRD2 MITF NARS1 HSP90B1 LIMS1 MS4A1 FAS CETP YES1 SMAD3 PABPN1 PRSS3 MTA1 MED12 CXCL8 GIPC1 NR4A1 VDR PIK3R1 CYP2B6 KRT10 GGT1 STAT5B H2AC25 PPID HSPA5 COPB2 PPIA ZNF638 CUX1 CARS1 AIP IGF2 HSP90AA1 PHEX FARSA CCT5 NFKBIB BAG6 TFRC PRKAG2 YBX1 ATR POU2F1 DTYMK HDAC6 NDRG1 PDE4A DYNC1H1 SMAD9 PRKAR2B FKBP1A NBN MPL CD44 PEX6 PTPN2 MAP2K2 NCOA2 GRB10 STAT1 PML RBP4 MTAP PARD3 ZNF148 AQP9 CDC16 RRAS2 TRAF6 EWSR1 RXRB
Column: pone.0040960.s028.xls-TableS5-Unnamed_1
Caption: THRA, TRAF2, KRT10, MED12, etc that were correlated with survival in patients with GBM (**Table S5**)  122 probe sets correlated with survival in patients with GBM. (XLS)  Click here for additional data file

Genes (51): YES1 NCOA2 PTPRC FAS GRB10 CXCL8 KPNA2 ZNF148 MARCKS HSPA5 PDE4A POU2F1 PPID DYNC1H1 PRKAG2 PTPN2 PRSS3 CARS1 CD44 CUX1 LIMS1 EPS8 MTAP HSP90AA1 KIT KRT10 PEX6 AQP9 ATP5F1C HSP90B1 SMARCA4 TYMP TFRC TRAF6 H2AC25 AIP CCT5 FARSA PABPC1 SMAD9 FKBP1A DTYMK NF1 MED12 BAG6 ATR PARD3 NDRG1 SYNCRIP COPB2 ZEB1
Column: pone.0040960.s029.xls-TableS6-Unnamed_1
Caption: the statistical cut-off (P = 0.01), including CARS and FARS, and 59 probe sets (**Table S6**)  61 probe sets among 122 probe sets. (XLS)  Click here for additional data file

Genes (24): UBE2I FAS NFE2L2 TP53 CD63 NTRK3 HLA-DQA1 MARCKS PTPRC NR3C1 VKORC1 HSF1 HCK FASN YY1 HEATR6 FHIT KRAS RNASE3 ITGB2 TFRC HLA-B NAT1 NFKB1
Column: pone.0040960.s026.xls-TableS3-Unnamed_5
Caption: as WARS, RARS, and AIMP1 showed a highly significant association with 31 DTG genes (**Table S3**)  31 DTG genes associated with ARSN. (XLS)  Click here for additional data file

Genes (13): GOT2 PACSIN1 CYP1A1 CTH BAG5 PACSIN2 GOT1 TNF EEF1G PSTPIP1 BAGE5 CDO1 PACSIN3
Column: pone.0040960.s030.xls-TableS7-Table_S7_48_genes_that_can_directly_interact_with_CARS_and_FARS
Caption: interaction networks of CARS and FARS in the three subtypes, we selected 48 genes (**Table S7**)  48 genes that can directly interact with CARS and FARS. (XLS)  Click here for additional data file

Genes (32): NADSYN1 HNRNPR RNF11 TRAF2 IL12RB2 DUSP11 GLUL MAPK3 MRPS12 GLS2 CPNE3 AIMP2 RARS1 PRRC2A IL12B MAP3K14 GFPT1 JAK2 GLS HSP90AA1 GMPS FARS2 TYK2 ASL FARSB GFPT2 USP11 CAD MAP3K5 USP32 SMAD9 PPAT
Column: pone.0040960.s030.xls-TableS7-Unnamed_1
Caption: interaction networks of CARS and FARS in the three subtypes, we selected 48 genes (**Table S7**)  48 genes that can directly interact with CARS and FARS. (XLS)  Click here for additional data file

Genes (19): CARS1 HARS1 NARS1 RARS1 KARS1 FARSB AIMP2 EEF1E1 YARS1 VARS1 AARS1 FARSA DARS1 EPRS1 WARS1 LARS1 AIMP1 IARS1 TARS1
Column: pone.0040960.s024.xls-TableS1-Unnamed_1
Caption: the comparison, we also selected 1874 non-cancer-associated genes (nonCAGs) (each geneset is detailed in **Table S1**)  Four gene sets including ARSN, DTG, PPI, and nonCAG. (XLS)  Click here for additional data file

Genes (123): HEATR6 APOE FASN PF4 CSF3 CCND1 FADD RNASE3 PRKD1 IL2 MARCKS EGFR PLS3 CD22 CYP2B6 TP53 SP3 DTYMK SAA1 AQP9 AFP PHEX DPYS HLA-DQA1 KRT19 RARA TYMP NR3C1 PTGS2 YY1 HLA-B BMP4 SMAD3 NRG1 IL11 PDE4A CGA CCN2 TGFB2 ITGB2 HCK CDA HSF1 HMGB1 THPO SLPI NT5C H2AC25 CCR5 CD33 DEFB103A NRGN CYP1A2 CDKN1A NFE2L2 IL3 ABCB4 CD83 NOS3 FAS TFRC BTLA RPE65 APOA1 UBE2I CD63 NAT1 DRG1 VDR MTAP MGMT ASNS TES GRB2 FHIT NFKB1 GADD45A BAX VHL CD40 CETP TG ERCC6 ACO1 NOS1 PLG IGF2 NTRK3 SLCO1B1 NLRP7 GSTT1 SLC28A1 GGT1 PNLIP CYP11A1 PTH MTR FOXP3 PTPRC NBN NF1 COMT KLK3 ABCC4 VKORC1 SLC15A1 ADM ALB BRCA1 TAGLN MT-ND6 AGT NTF4 TPMT TERT MUC16 MS4A1 CGB5 MTHFR CD2 APOB APEX1 KRAS
Column: pone.0040960.s024.xls-TableS1-Unnamed_3

Genes (403): GABARAP GABARAPL2 CD226 HINT1 HSP90AA1 CBFB TAF6 ERCC1 NEDD4L CD247 ETS1 TNFRSF1A CDC14A RRAS2 CASP8 RBP4 ELAVL1 TRRAP ISCU KPNA2 STAT1 JUN TBP MAP3K7 NAP1L1 FKBP1A CYP4F11 POLR2K ACE2 RPA3 CCDC50 IKBKG HTT USP32 PDGFRA EIF3I GSTP1 CLTC EPOR SERPINE1 CDC16 RPS6KB1 HDAC4 SSB GRK3 GAPDH RBMX TSC22D3 STAT3 MAPK14 PSMD10 ZYX ENO1 PRKCA RAF1 CUL1 H2AZ1 HNRNPUL1 EIF3A CD44 PIK3R1 BAG6 TSR1 HNRNPF DYNC1H1 EEF1G HOXD3 RXRA TRA DDA1 MICAL1 PRSS2 EEF1A1 GRK2 SATB1 DDX54 IKBKE SYNCRIP HSPA1A EIF2AK3 CDK7 RXRB MAFK HSPA5 TUBA4A NMRK2 PABPC1 SGK1 DRD4 SIN3A BTK PRKAG2 PSMA3 MDM2 H4C16 CTSG GOT1 NFKBIE PARP1 RPA1 LSM1 POLR2H ARRB1 POLR2G PPID ELF3 IRF1 SYVN1 NR2C2 AIP NME1 TBXT NAGLU HNRNPU MSN YES1 CCNH PAWR RUVBL1 HDAC6 MTA1 SMURF2 DMWD TOP2B PRKAR2A SKP1 GSTK1 PRSS3 KRT15 PSMD1 TRIB3 NCOR1 POU5F1 CHEK2 SET RPLP0 MAPK9 ITK CUX1 PRKAR2B BANP RPS3 F9 LIPA HSPA9 MED1 CP PRDX1 TAB2 EWSR1 PSTPIP1 LBX1 KHDRBS1 TRAF2 RELA MAPK3 ILK PRKAR1B MITF MAP3K3 IRS1 YBX1 PSMD4 PRKAR1A RACK1 TRMT11 HSP90AB1 ZBTB16 RAN NDRG1 GIPC1 APOM EEF2 KPNB1 NCOA3 PTPN2 IKBKB TOB1 CREBBP TNFRSF10B OGDH XRCC6 IRAK1 SLC2A4 CCL2 PRKACA SHB GTF2H3 CLTCL1 ERCC2 CCT5 RAD51 HSPA1B NCOA1 MUS81 CYP1A1 TRAF6 EIF2S2 PFAS PABPN1 ACO2 NR2C1 DDX24 SMC1A CCT3 BRCA2 TADA2A ATXN1 TSC22D1 KRT10 CALM2 PSMB1 FRS3 HSP90B1 HNRNPA1 LIG1 POLR2L UBA1 RBBP4 CXCL8 NCOA2 CASP3 ATM NEDD8 ARPC5 NACA PREP NFKBIB KIT FRS2 COPB1 PML KPNA6 TECR SELP BOC ATIC CDC7 AURKA PTK6 CSNK1D ZEB1 PSMD13 PRKN PPP1CC HDAC1 WIPF1 PXN CDC6 SIRT2 HSPA2 PRKACB NRIP1 SH2D3C MAP2K2 MED12 RUVBL2 HOXB1 GNAS UBC THRB OTUD5 ZNF148 IFNG TRIM24 OXA1L UBE2N PRKACG ZNF638 ARG1 SNX1 TOP2A NOS2 PRNP ATF4 HSPA8 THRA MAP3K14 PPARG ELANE CCR3 CFL1 ICAM1 CTSD STAT5B XPO1 PPP2R5D PSMC5 ESR1 FKBP3 PPIA NCOR2 JAK2 TXN AHCY BRD8 ATP5F1C SYK AR ERCC3 RRM2 SMAD9 RXRG EP300 HNRNPR TNFRSF10D BRF2 PPA1 CCNA2 PRTN3 PARD3 RPL10 KPNA5 NDUFAB1 BCAR1 TFE3 CD19 PRPF6 ATR STAT5A PIN1 CSNK1G2 NPM1 TAT RARB RNF11 POLR2A BLM WAS NFKB2 TNF PDGFRB USP11 MYC HSPA1L ITGAM IL12B NR4A1 G3BP1 GPHN MCC ACTB POLR2B MAP3K5 EIF2S1 ACACA SMARCA4 DRD3 POU2F1 CRKL PEX6 CALM1 GANAB COPB2 SRF LIMS1 VCP PIK3C2A RASD1 PRMT5 ACTG1 USF2 IQGAP1 DRD2 PPARA POLR2F MATR3 SUMO1 CDO1 DNM1L TPT1 MYO5B NUP153 MAP3K1 RELB GRB10 HSPD1 EPB41 NR1I3 MPO EIF2AK2 MLH1 SUMO2 TYK2 ARF6 PRRC2A DNAJB11 SP1 ATG101 NDUFV2 BRAF PRKDC CD28 FPR1 CEBPE YWHAZ MPL EPS8 PRDX5 COPA CSNK2A1 PRKCI AHSA1
Column: pone.0040960.s024.xls-TableS1-Unnamed_5

Genes (1659): FAM186A H2BC13 MEGF8 SLC4A3 PRSS12 LILRB5 BCKDHA VCPKMT LBX1 NOL12 CHRND GRAP2 SURF2 ZBTB7B ART1 LBP SLC6A12 RBM4B IL18RAP PCDHA5 PRODH2 POMT2 TTPA MYL2 TCAP FOXD4L1 ZFP37 ZNF211 TDRD1 CACNA1B ZSWIM1 TRIM17 ADRA2C SAGE1 ZKSCAN4 TGFBRAP1 SLC7A4 DHX38 ZNF280A INTS9 OR2H1 ERAL1 C10orf88 SLC8A2 PCDHA9 LHB KRT36 ZFYVE9 GABRG2 SPINK4 POLL ZBBX MC5R CCIN PCDHGA10 ANGPTL8 LZTR1 KHDRBS2 HYAL4 MYL3 KCNJ6 CDY2B PRPS1L1 VRTN CCKAR PTPN20 NEUROG2 MYH13 PLSCR2 IL25 RPGRIP1 SNAP91 ATXN3L PCDHB12 GPR176 HAO2 ACTMAP MYH7 PODNL1 MAPK8IP2 GALR3 COLEC10 ROPN1B DGCR6L DYRK3 ZNF701 PEX12 SMNDC1 DNAL4 CRYAA SGSH MS4A5 SCN8A THAP9 ATAD5 OTOF CIRSR USP5 CYTH3 PLAC1 FHL3 DOC2A SNX17 C2CD5 CDIPT SLCO5A1 PICK1 TACR2 RNF121 FUZ CSRNP3 AHSP RRH ODAD2 KIAA0319L NPFFR1 LMX1B CLPS CHI3L2 SLC22A11 WSCD2 CPLX2 OXT TBXT PCDHB1 GJA9 ZNF484 MS4A3 MDFI IFNA8 C14orf93 H3-4 THAP7 PRPH2 ATP1B4 NLGN3 CLDN17 MYH2 OR6A2 BFSP2 CSN2 H2AC13 BFSP1 KLRC4 MTERF1 ASB9 TLR6 CDH15 TBR1 MPIG6B PSMD9 G6PC2 FNDC8 CYC1 KRT33A RXFP3 SERPINA2 PSG4 TCP11 SKAP1 KRTAP1-3 TESMIN MYBPC2 CLCN1 TPSG1 SPATA20 ZNF358 OPN1SW SPAG11A BEAN1 RFPL2 NRCAM MIP FAM13C RFPL1 CD3E SLC52A1 GUCA1A STK25 ARR3 HP1BP3 GYS2 MAGEB3 IQSEC3 TPTE ZNF362 IL36RN OR7A17 FPR2 SLC6A11 IGSF9B TFIP11 LONRF3 ADAM18 H1-1 CDH18 STARD5 ZNF157 SOX30 ALDH8A1 CDH10 CA5B GPRC5D CCT6B IFNA10 PLA2G2E ZNF8 ZNF365 NEUROD4 TIGD6 SMPX KATNIP IFNA5 UPK3B CPLANE2 IMPA1 ACTL7A TAS2R16 TSR2 SRBD1 ZNF212 GTPBP6 MAML1 KCNQ3 TMUB2 GGTLC2 BAAT GUCY1A2 ATP1A3 RIBC2 GP1BA MUSK PARL APOC4 POPDC3 LRPAP1 CHRM2 PSG3 USH2A RPS26 OR3A1 CEACAM4 ADCY6 SLC6A15 ADCY10 LDHAL6B MOCS3 PRM2 NDST4 STAG3 ZFHX2 CIAO3 CARF GPR22 UGT2A1 FSD1 SYNGR4 CTR9 CRB1 GNG3 ADORA2A CACNA1E PGA5 IL12RB1 PMP2 CAMKV ZC2HC1C SPTB PPEF1 IFNA7 RPAP1 GCNT4 OR3A2 CRYBB1 CELA3A MYOM1 PLEKHA4 FKRP SCAMP5 PRG3 IL36A PTDSS2 TNNI2 OFD1 CHRNA2 GNGT1 CYLC2 CHST10 WDR83OS HCRT B3GNT4 GET3 DLK2 ACTR1B H3C11 ALKBH4 UBXN2B NEUROD6 KRTAP5-8 LHX3 ADGRB2 DPF1 HSF2BP GPR6 OR11A1 ALLC GABRR1 SETD1A H1-5 OVOL3 FAM50B ZNF221 EPYC CHRNE ZNF345 C8B ZNF223 DOCK3 PRG4 OR10H1 ERC2 KIF25 KLHL4 NR1I3 KIF21B ALG12 VEGFB H3C2 C1orf159 BST1 ACOXL BORCS6 GPR68 SLC12A5 SLC16A8 TRDN CATSPERG KLHL25 MRM1 SOX21 PCDHA10 RABEPK STX5 HAND1 CYP4F8 SLC30A3 MPHOSPH10 NECAB2 TFDP3 ROM1 CCDC121 RUSC2 INPP5E ANO2 IFNA4 KLRG1 IFNA16 LHX5 TEX30 DNAAF8 ZNF507 GRM6 ZKSCAN8 F7 IRF2BP1 OR2B6 TM9SF2 CD5L CTRC OR10H3 OR1F1 SOAT2 PRAMEF11 ONECUT2 ARC KCNJ9 PRM1 OR7E24 SRPK3 HAO1 LMTK1 ZNF646 RDH16 H4C15 MRPL52 OPRL1 SLC68A1 C11orf16 KIF5A RPH3A SLC22A13 NT5M NXF3 TRPC6 HIVEP1 H3C3 KCNJ1 CABP2 TTLL1 ZSCAN26 KCNF1 TNNI3K XK SEMA7A OR5V1 GRIN2B NEIL3 HNF4G C6orf47 PCDHGA1 GUCY2D FRMPD4 GFI1B CATSPERZ CDKL2 PCDHGA9 KDM4D SCT PGAM2 FOXE3 SARS2 EFR3B TUBB4A RAB40A NPBWR2 TEKT2 ATP6V1G2 TEX13B PCTP TMEM187 ECD OTUD3 WDR13 TBCC TAS2R8 KRT32 FOXC2 CT55 HTR3B CCDC33 KIAA0586 H2AC16 CALML5 HBE1 FOXI1 RWDD1 DOT1L PORCN PDE6G GPR52 CDK20 CCL27 C22orf31 FAM153A GSTT4 CALB2 PPOX KCNK15 TNNC2 CLEC4M R3HCC1L CALB1 HR TOE1 TBPL1 RABGGTA CYP46A1 EMC2 ALOXE3 EFNA2 AGBL2 IFT20 H1-3 MAPK4 ZRSR2 CHST8 MC3R C19orf73 DCAF4 FLRT1 SEMA3D CCR9 HESX1 FSCN3 KIR2DS3 TAF12 COQ6 VN1R1 TTC21B ZNF428 BTN1A1 ALPK3 ALKBH1 ZNF606 TNN PRDM11 TUBAL3 H4C2 H2AP PRPSAP2 ELSPBP1 ANKRD49 RPA4 H2AC18 GFRA4 ADRA2B ITIH1 PRR4 LENEP NHERF2 LIMD2 KLHL36 FAM90A1 IFNA21 RHCE TAAR5 TM4SF4 HBQ1 POM121 RLBP1 SMR3A SIT1 VENTX H3C12 TAS2R3 OR2B2 SHROOM2 MYL11 NPHS1 SHANK1 SPEF1 NPTXR OR1A2 VAX2 RYR2 TGM5 GPR15 IRX5 TUBA8 SOX5 ADRB3 OBP2B ASCL3 H4C7 CPNE6 ARL2BP TAF7L CFAP74 PANK4 NKX3-2 ZNF134 HCAR3 OR2F1 OR5I1 OR7C2 ZNF257 MAD2L1BP CCDC144A ZNF675 EPS8L3 TAF5L ZNF671 ITGA10 PCDHB3 IL12B CTRL MECR EPPIN MKS1 CLCN6 ZNF76 CNGA3 CYREN SPINK2 ZNF248 TRMT2B C1orf105 TNIP3 MRFAP1L1 FAM131B ARHGAP11A HIRIP3 TMEM242 LMAN2L PRLH NXF2 SLC6A7 GPR39 NKAIN1 MYBPH CCDC70 GJD2 IL1RAPL1 ONECUT1 THNSL2 ZNF674 H3C7 UBAC1 FAT2 TAS2R7 SLC35E2B LRRC47 RAB40AL ZNF80 TRAPPC12 SPAG11B CA6 HSFX2 MPPED1 CSAG3 WDCP SLC38A12 ASIC4 LY6G5C IL36R SCN4A ZNF391 PRB4 PLEKHH3 OR2H2 MORC3 SNTG1 PLCXD1 IMPG2 ST8SIA5 PRPF39 PLEKHF1 NAA11 COLGALT2 ZNF467 FNDC11 SCNN1D SYN3 PSG11 OR2J2 ALOX12B NUDT2 KLC2 KCNAB3 LRP2BP GJB4 ZNF835 OSGEPL1 GABRR2 EPCIP CHRNB3 PCDHGA8 SLC7A10 ADAMTS20 IFT54 GPR25 PCDHA3 TMEM8B HAMP MAGEB4 IFNW1 OR2F2 ACTL6B SLC17A6 C1QL1 SLC9A7 COX10 SH2B2 GNG13 UBQLN3 VPS26A PPEF2 PTTG2 OR7A5 FGF22 IFT70A ZNF141 FRMPD1 PEX5L ULK1 GPR27 STMN4 PRAMEF1 ZBTB39 SYF2 HBZ PPP1R17 APIP RBPJL ADAMTSL2 COA4 MYBPC1 TEX12 MYH4 IGHMBP2 YPEL1 TAS2R9 CRX EPB42 CETN1 NSG2 RHBDL1 CDSN VPS9D1 AOC2 WDR82 SKIC2 MYH1 PRDM9 OAZ3 MAMLD1 MAN2B2 RUNDC3A ADAMTS3 OR3A3 ZNF175 RPL34 SEC14L4 H4C4 EXOSC10 DNAH17 TSBP1 SEC14L5 ZC3H3 LYZL6 SLC22A14 SLC4A5 SLC18A3 ZNF222 SCRN3 SGCA S100G TAS2R1 SLC10A3 OPN1MW CCDC15 AP4E1 TMCC2 KLHL1 LILRA3 GPC5 PCDHB11 CNTN5 ZBTB6 LRIT1 LILRA6 ADH7 CCDC87 TBX6 KRT86 RNF25 MAGEL2 SHCBP1L LCE2B KRT37 KIF24 MXD3 IPO8 SOCS7 PPP1R2C NPAP1 ATP8B4 MROH9 MTMR7 GNAT3 GGA3 PANK3 OPRPN POU3F3 DGKI SYT5 CACNG3 CPA2 POU3F4 TRIM26 IGFALS DNASE1L2 ITIH2 CUZD1 SULT4A1 UBASH3A APBB3 PAX1 CALY NEU2 BCKDK WFDC8 NHLH1 R3HDM2 TSPAN32 CFHR4 H2AC17 PPFIA3 RGP1 TEX15 MED24 GPR31 GABRA5 CHMP6 ZBTB22 CSN3 VPREB3 LMTK2 PIGQ STK32B DRP2 RNF122 EDC4 ZNF556 MVD CTSW CABP5 CASQ1 GPR88 CHRD GJC2 LALBA RANBP6 RNF220 ENTPD2 LRRC75B RAD54L2 ZSCAN5A FAM234B HPCAL4 SH3TC2 KIF17 ZNF324 SIRAL2 PLPPR3 NDUFB4 CCR8 RORB HRH3 GUCA1B PLCH2 TRPV4 GAA ADGRG2 RASSF9 TMC7 GSG1 H4C5 NXPH3 RGR TSNAX SSBP3 GDF9 KRT75 MSTN CST5 ZNF549 FBXO24 RSPH6A KRT76 NLGN4Y DCSTAMP TAB1 RPL3L ATG9A MYBPC3 MYO16 ASIC1 PRAMEF10 NPC1L1 DNAJB5 C5AR2 LY6G6C TAF13 KCNJ14 SLC6A13 PRRG3 LCOR DUX5 NPAS1 TNNT2 KRTAP1-1 SYCP2 TBC1D19 CDC42EP1 PSD LRRK1 FAHD2B GABRG3 CCDC7 ARHGEF38 GABRD C11orf68 HCN4 ARFGAP2 SLC22A6 KAT2A NTNG1 CHRNA10 CATSPER2 OR10C1 OR1D2 LILRA1 JPH2 CDY1 PCDH11Y ZNF480 TONSL APOL5 DOC2B CRYGB PRKAG1 OR2S2 TBX19 PRKACG ATG2A TAS2R10 BRINP2 HSF4 CCDC81 ACTL7B CIC OR1A1 TRIM21 FICD CACNG5 ZNF584 TMPRSS11D SLC28A3 IL12A N4BP3 RFXAP ARSF CDH9 TULP2 ABCB8 KIFC3 PDHA2 RBFOX1 APLP1 APOBEC2 PFDN1 NRIP2 ZP2 ADGRE1 UBOX5 FOXD2 AIPL1 ZNF665 TNMD CRYBA2 CDKL5 PDZD7 ADGRE3 VPS4A APOA4 MORN1 GK2 KIAA1614 SIRT4 CAMK2A CAMTA2 COQ8B OR12D3 ZFP69B ACR KRT33B CRYGD PDE3A MEP1B MC4R KRT83 AKR1D1 KCNE2 NPPB DTNB P2RY6 LEFTY1 SNRNP35 KIR2DL4 TMEM59L H2BC17 PLPPR4 CHRM5 TBKBP1 NOCT FAM131A NALF2 HHLA1 TAF4B TSPO2 INSL5 FUBP3 ATP2A1 TBX10 GJA3 ANKRD7 KRT24 CELA3B MRNIP DAB1 MEPCE VSX1 KRT2 TRAPPC13 FAM110D TATDN2 SLC26A1 LFNG PAQR6 CHRNA6 SLC22A2 KDM4A CRYGA HROB BAHD1 HTN1 DSCAM GPR75 SNX29 RGS7 GSTT2 PPFIA4 FKTN POU5F1B CSN1S1 GALNT8 CA5A GPR12 SLC49A3 MSH4 SCN1B ADGB KPLCE CDK5R2 THAP3 PTH2R KIR2DL5A ZNF225 KCNE5 GIN1 QPCTL ACTN3 CHIA ZNF695 LIPF H2AC4 MAPKBP1 CENPT CHMP7 SPATA2L MLC1 NMRK2 LRFN3 ZNF180 TNNI1 SUPT5H RHBG CCDC177 FGD1 MMACHC SCN5A SPATA31C2 PDE1B C10orf95 OLAH SLC14A2 RFPL3 EDDM3B CFAP43 GPR32 CRYBA1 SLC17A3 ASGR1 PSTPIP1 PLA2G2F NACAD KCND1 CELA2B FBP2 MYL7 EVX1 PMFBP1 PMCH TMEM121 CCDC170 CACNG2 BSN PGLYRP1 FBXO40 MT4 CRLF2 TWF2 DRC3 LAIR2 SERPINB8 LGALS14 AGRP NGF LPAR4 ELOA2 C8A HRC H2BC3 SLC6A1 GABRA6 CLDN9 PDE6C SLC34A1 C9 GJA5 PIWIL2 PRAMEF12 HAAO MGAT4C CLK3 IL1RAPL2 TRIL SH3GL2 TAF5 SMCP ANKRD34C NRXN2 KCNA10 GABRA3 SPATA31A7 H2BC15 MYH6 KCNS1 OR2W1 FPGT BMP15 DPEP2 OR7C1 ZSCAN9 YJU2B LRRC3 SLCO1C1 CER1 SIGLEC15 PSG7 CADPS SERPINA10 KRTAP9-9 PLEKHG6 DRD4 AKAP5 CLASP1 PRSS16 PRMT8 KCNJ12 PRKRA KCNH4 RRAGB HLA-DQB2 MYOZ1 VPS39 FAM53B SPIN2A BICC1 C8G INSL6 CASP5 PKD2L1 B9D2 RAB11FIP5 HAPLN2 PARP3 CRYBA4 RIT2 PISD DKKL1 SNAPC2 TMEM11 EXD2 RDH8 GRIP1 AP4M1 GPR18 TMEM40 RNF185 ABCA4 PLA2G15 RSAD1 CLASRP DECR2 SGTA PPM1E MYO15A TLL2 MICU2 CRP PNOC COXFA4L2 ASIC3 TTLL7 CTNNA2 NCAN BPI SYT2 MYOT PDE6A ZNF629 FGA SLITRK2 CACNA1F INPP5J NME8 PHOX2A POU3F1 HAL LIM2 DPEP3 P2RY1 CATSPERB PHACTR1 SLC6A9 XKR8 MAP6D1 ATP4B NECAB3 DHX58 GPR21 PYGO1 KBTBD11 KRTAP5-9 EPX FSTL4 USP29 RBMXL2 KLHL18 NXPH4 MNMIP1 RPA2 GABRB1 MYH15 KLHDC4 H3C6 CACNG1 COX6A2 SCMH1 NOSIP ABCA7 PROZ DRD5 FOXD3 TSC22D4 ZMAT5 SP4 RPS6KA4 MCF2L2 DAGLA PCDHA6 SPMAP2 TESK1 NDUFA3 CYB5R1 TMSB15B B4GALT2 IFNA14 PARD6A FAAP24 KCNG1 ZNF571 PCDHB6 KIR2DS5 CPA1 PVRIG SCRG1 H2BC11 CRYGC GPR162 PGK2 PPP1R14D CTRB2 TUBG2 TDRD12 CACNA2D1 CD3G TNP1 ZNF717 ZCWPW1 SGCG KCNJ4 IL19 H4C13 NPVF TECTA MMS19 BARX1 GLRA2 SAP130 FAM3A HRH4 DMRT1 MSC SLC45A2 GPR20 CLEC4E ENO3 ARPP21 CHRNA4 CFHR5 CHRM4 HMX1 NDUFA8 TBL1Y MYO3A IRS4 PLA2G2D TTI2 PDC JAKMIP2 KRT3 STRN ZNF385D ADGRG3 ZNF492 FSCN2 UBTD1 CYP2A7 GCKR ADARB2 CCDC9 TACR3 SHOX MTMR8 MAST1 SPACA1 NYX SLC1A6 H3C8 PPT2 PRDM8 EPHX3 CCDC198 CFAP46 PHKG1 AKR1C4 PKDREJ LEPROT CAPN11 MYL4 EDA2R KRT84 RIPPLY3 GDAP1L1 TINAGL1 FAM120C SLC12A3 SSUH2 H2AC15 ACRV1 NABP1 KRT35 HTN3 CRYBB3 ZMAT4 SCML2 FEV ACTL8 RLN1 SLC66A1 H1-6 SETD1B H2AC8 PRR3 PCDH8 SV2C TP53TG5 BRPF1 TNFSF9 ANKRD55 DRICH1 PCDHB8 ANKRD40CL ABCG5 FGF20 ART3 TRIM48 KCNK7 TREML2 MLNR AKAP4 ABTB2 ZNF516 SLC16A2 NR2E1 GAN GPATCH3 LY6H RAPSN IL36G NFU1 KIAA0319 SLC24A2 H1-0 KCNIP2 ZNF230 GPR45 LIAS APOF MTNR1B TAF6L SLC5A7 STX18 ANAPC15 KCNB2 PSKH1 PYGB SIRPG DOLPP1 CCDC106 CFP OCM2 SSNA1 FN3KRP MCAT CPN1 METTL25B CTF1 FAM193A OBP2A COMMD9 CCZ1 OPRD1 MINAR1 FBXL8 COL19A1 CELA2A BCO1 CHST7 ZNF471 GRIP2 SCN1A CBLN1 TAGLN3 WDR73 OXA1L GABRA1 APOC3 RETN MYL1 SCGB1D1 MATN4 TBC1D22A MEP1A MED22 ZNF264 ZCCHC8 PROC TRAPPC2 ETV3 S1PR4 UNC13A CHIT1 GABRB2 SERPINC1 SLC7A9 CD300C CORIN DIO3 IL4 TSNAXIP1 PSG9 TEX14 DNASE2B PEX6 HTR3A ADAM30 SLC39A2 GPR37L1 WDR25 PKD2L2 LRTM1 CNTN6 KCNV2 MED9 OR10H2 H3C1 IMPG1 CFAP45 WDR45 DUSP21 PCDHGB5 AQP6 PARP16 MTERF4 KCNK12 PCBP3 ALX4 GET1 SORCS3 ZNF235 KRT81 SLC6A5 ZNF510 COPS7A KCNMB3 USP20 GRAP TEX13A CLUL1 RIMS1 C2orf42 GREB1L POU1F1 NDST3 CTNNA3 CNTFR OPRK1 SLC1A7 GABRQ BCS1L TP53TG3 DRG2 C6orf15 HSPB3 TEX28 KIR2DS4 CHRNA9 DNAI1 BAG6 SAMD14 PDE6B KCNG2 FSHB SERPINB2 KRT85 FXYD7 GRIK3 MTUS2 PNPLA2 NCSTN DLX5 ATP2B3 GPR135 DLL3 SACK1E GAPDHS SH3BP1 ANO3 GPR50 ZNF613 ZNF34 PHYHIP TRPC5 ZBTB25 GIT1 POMT1 POPDC2 HLA-DOB CRIP2 SEMA6C RAB3IL1 DLGAP2 ZNF446 ARHGAP22 H4C6 POM121L2 BEST2 OR52A1 S100A1 CLDN16 KLHL11 HTR2B TAS2R4 ARHGDIG FN3K OSGEP GCM1 CILK1 GRK1 TAS2R13 DEFB126 YBX2 RS1 CEMP1 KCTD17 LRCH1 CDH20 MYH3 VPS11 ICAM5 ZIC3 TCF15 CCDC57 SLC17A2 TM4SF20 CD96 HTR1F DNTTIP2 FIS1 B3GALT1 SPP2 KCNIP1 H2AB2 HHIPL2 GP5 ABCD2 DENND1C TSSK2 SOX14 FAM124B KRT12 GPR63 DGKB LGALS13 AP3B2 SPINT3 KIAA0753 UNC50 FEZF2 BOLA1 PENK DUX1 ZNRF4 GABRA4 MRPL28 TAAR2 DRD3 FOXB1 BEGAIN OR2J3 PAPOLB PGLYRP4 AIRE COG2 KHDC1L DNAH2 SLN NPIPB15 OR12D2 CRACDL INHBC PRICKLE3 ITPKC A4GALT NKX2-2 PSG2 MAPK8IP1 PDE6H TSSK1B IRGC RP2 BRME1 TRPV5 KERA MYH7B IL17B CCNP ACSBG2 OR1G1 ASGR2 REEP2 SLC25A31 GATB MAP3K19 TIAM2 SNX15 GPR171 OR2C1 MYO1A OR10J1 CBARP ZNF208 MARCO GNAT2 TXK
Column: pone.0040960.s024.xls-TableS1-Unnamed_7

Genes (89): RNASE3 APEX1 PRKD1 NRG1 FADD ASNS CYP1A2 MGMT SLPI CD40 HSF1 MTR TP53 DTYMK PTGS2 GADD45A AQP9 CYP2B6 FASN CD63 FAS TAGLN CDA UBE2I NBN HLA-B PDE4A CCR5 YY1 VDR MS4A1 BMP4 PTPRC MARCKS BRCA1 TYMP DRG1 SMAD3 HEATR6 NRGN ADM TERT ABCB4 TFRC IGF2 TGFB2 GGT1 PLS3 NF1 ACO1 RARA GSTT1 EGFR BAX CSF3 GRB2 IL11 RPE65 CD33 NTRK3 ITGB2 AFP COMT PF4 HLA-DQA1 AGT VKORC1 CD83 CCN2 HCK NFE2L2 CD2 H2AC25 CCND1 CETP TPMT APOE TES NR3C1 NAT1 KRAS PHEX HMGB1 SP3 MTAP NFKB1 FHIT CDKN1A ABCC4
Column: pone.0040960.s025.xls-TableS2-Unnamed_3
Caption: we also selected 978 probe sets among 1874 nonCAGs (each probeset is detailed in **Table S2**)  Probe sets of each ARSN, DTG, PPI, and nonCAG. (XLS)  Click here for additional data file

Genes (349): CCNA2 POLR2F COPB1 HNRNPUL1 RPS3 PRKAR1A HSP90AA1 LSM1 OXA1L TPT1 MYC APOM PRSS2 TRIM24 TSR1 STAT3 HSPA8 NFKBIE MICAL1 PAWR ZNF638 STAT1 TRIB3 RXRB IRS1 MAP2K2 ISCU PARP1 STAT5A RUVBL1 GRK3 PML PRNP TRAF2 WAS NDUFAB1 HNRNPU EEF2 GRB10 ACTB SMAD9 NCOA2 HSPD1 PRKDC CLTCL1 HTT MAP3K14 PEX6 PSTPIP1 ICAM1 NME1 TSC22D1 GNAS CDC6 TNF CUX1 GIPC1 POU5F1 ZYX TBP RELA MAPK3 USF2 NCOR1 CDC7 MTA1 PSMD4 IKBKG CDO1 HSPA1A DDX24 PXN SUMO2 ERCC1 USP32 ILK HSPA5 RAF1 MAP3K7 MED1 PRSS3 KHDRBS1 ERCC3 PIN1 G3BP1 NPM1 CUL1 GAPDH PDGFRA NFKB2 TNFRSF1A SIRT2 PIK3R1 SATB1 AIP BAG6 YES1 PRKAR2B VCP POLR2L CCT5 PSMB1 MCC CREBBP EIF2AK2 PPID TUBA4A RAD51 SMARCA4 SGK1 AURKA TFE3 LIPA CCL2 HSPA9 ACO2 TYK2 KRT10 THRB PRKAG2 TAF6 TRMT11 PPARG AR NAP1L1 TXN HNRNPF SET EIF2S1 CCT3 NFKBIB TRAF6 NAGLU SKP1 MAPK14 CSNK1D EIF3A MED12 RXRG EIF3I RXRA ATP5F1C PRKCA PSMD10 EIF2AK3 EIF2S2 GABARAP CD44 HNRNPR SYK RPA1 STAT5B NCOA3 PIK3C2A BRF2 NRIP1 LIMS1 CXCL8 GRK2 KIT POLR2K RPLP0 CALM2 RNF11 NR2C1 PSMD1 CCNH RELB XPO1 RARB FKBP1A H2AZ1 PSMD13 RBMX PRPF6 CTSD BTK ZNF148 UBA1 KPNA6 ITK RRM2 SUMO1 MAP3K1 NUP153 RACK1 BRCA2 CRKL NEDD4L EPOR FKBP3 KPNA5 TRRAP ATG101 ATXN1 ACTG1 PTPN2 DDA1 ATF4 GANAB SNX1 MSN EWSR1 FRS3 YWHAZ XRCC6 TNFRSF10B GSTP1 ENO1 PFAS NCOA1 HSPA1L SYNCRIP JUN CALM1 GABARAPL2 DMWD HSPA1B ESR1 RAN THRA MUS81 ATM SHB NDUFV2 CSNK1G2 PRMT5 GOT1 ITGAM HDAC6 CHEK2 IRAK1 KPNB1 RRAS2 ARG1 CDC14A IRF1 ARPC5 HDAC4 ELAVL1 DDX54 POLR2B IKBKE TOP2B HSP90AB1 CSNK2A1 HDAC1 SMC1A POU2F1 ARF6 RBP4 BLM COPA MLH1 PRKACB MATR3 IKBKB BRAF CDC16 HINT1 RPS6KB1 PARD3 DRD2 ERCC2 HNRNPA1 NEDD8 PRKACA CASP3 RBBP4 PRKCI OGDH TOP2A POLR2A AHCY PRDX1 JAK2 RUVBL2 GPHN PABPN1 CP RPL10 PDGFRB FPR1 CASP8 HOXD3 IQGAP1 PSMC5 POLR2G PRKAR2A ATR ELF3 PPP2R5D LIG1 DYNC1H1 PPA1 CD247 UBC PSMA3 COPB2 PRKAR1B BANP YBX1 NR4A1 SMURF2 DNM1L EPS8 UBE2N RPA3 SERPINE1 MAP3K5 GTF2H3 ZEB1 CLTC NCOR2 POLR2H HSP90B1 AHSA1 WIPF1 TRA ACACA SRF BRD8 SSB NR2C2 CDK7 NACA USP11 PREP KPNA2 NDRG1 TOB1 ZBTB16 MAPK9 ATIC MITF CBFB EEF1G PPIA PPARA HSPA2 MAP3K3 TSC22D3 PPP1CC EP300 PABPC1 MDM2 GSTK1 MPL PRRC2A
Column: pone.0040960.s025.xls-TableS2-Unnamed_5
Caption: we also selected 978 probe sets among 1874 nonCAGs (each probeset is detailed in **Table S2**)  Probe sets of each ARSN, DTG, PPI, and nonCAG. (XLS)  Click here for additional data file

Genes (872): PCDH8 LPAR4 RANBP6 PCDHGB5 HIRIP3 ANKRD7 APIP PMFBP1 ZSCAN9 FN3KRP KCTD17 CHRD MAP6D1 PSTPIP1 GABRA4 SLCO5A1 FLRT1 NXPH3 VN1R1 CFAP45 NDST3 BRPF1 ZBTB25 COA4 KCNMB3 PCDHB3 RPS6KA4 FIS1 ZC2HC1C DNAH17 KRT81 SERPINB2 CLCN6 H1-3 SLC24A2 KIF5A ALG12 MTERF1 GPATCH3 ZSCAN5A RUNDC3A THAP7 C1orf159 FPR2 ABCA7 MCAT ZNF665 SRPK3 MED22 FHL3 BORCS6 GPR18 CALB1 CTR9 INTS9 DSCAM SLC7A9 SLC38A12 SKIC2 RNF121 OR1F1 GABRA1 ACTL6B SPAG11A PGAM2 ZNF471 RNF25 PIGQ XK DOCK3 MYOM1 MGAT4C H2AC8 CRYGD BRINP2 KAT2A PTH2R ZNF446 BSN RUSC2 NPAS1 FPGT TLL2 PYGO1 PRPSAP2 FGF20 UNC50 FAM234B KRT83 NXPH4 COX10 DHX38 NFU1 NSG2 LRPAP1 PRR3 TTLL1 LILRA1 UBOX5 CACNA1F ULK1 SNTG1 CHRNA9 C2CD5 POU3F1 ADGRB2 JAKMIP2 NEUROD6 ZNRF4 ALKBH4 HROB LRFN3 ADRA2C AGBL2 TBCC MRNIP INHBC VEGFB GABRA3 S100A1 TUBG2 THNSL2 HBQ1 KCNQ3 MOCS3 RORB SLC68A1 MAN2B2 ZNF358 TEX13A KRTAP5-8 SNAPC2 CTSW CLDN16 SP4 PPEF1 HESX1 VPS39 NKX3-2 VPS26A IL18RAP RAB3IL1 SLC66A1 RASSF9 CHMP6 TRPC6 PARL SIRAL2 SLC7A10 PRAMEF1 SLC6A1 ZNF571 POMT2 RAD54L2 H2AC13 PPFIA4 ARHGAP11A SORCS3 IFT70A C11orf68 H2BC15 OAZ3 CDH10 TAF5 POU3F4 GPR37L1 DGKI PICK1 BICC1 LAIR2 STX18 KLHL36 ZMAT4 BCS1L RNF220 ELSPBP1 PKD2L1 TCF15 KRT75 DECR2 UBAC1 NECAB3 CLDN17 SH2B2 PPT2 SYCP2 MEPCE FRMPD4 PCDHB8 ITPKC RGS7 C14orf93 CENPT ZNF428 ASGR1 SYN3 ENO3 SPATA20 RGP1 LILRA6 PSG4 APBB3 VPREB3 GPR75 DRG2 TESK1 MRFAP1L1 KCNF1 XKR8 ZNF223 SLC1A6 MKS1 SSBP3 PANK4 ZNF76 SARS2 MAML1 SLC30A3 PCTP POLL KCNS1 SCRG1 KCNG1 ZNF365 TBC1D22A TMEM187 TSR2 PDE6B CA5B SURF2 CRYAA GIT1 MINAR1 PANK3 SCMH1 PYGB EPYC PCDHGA10 SLC12A5 CARF KIR2DL5A CYB5R1 ZNF34 PPM1E PRB4 GABRA5 KLRG1 ZNF248 PCDHB12 DENND1C ZSWIM1 LIAS MSC LEFTY1 C1QL1 ZNF362 LMAN2L CA5A STMN4 SULT4A1 GRIP2 ZBBX RNF122 ATG9A WDR13 PORCN OPN1SW ATAD5 MTERF4 GSTT4 PAQR6 KLRC4 ATP1A3 LMTK1 CLASP1 PODNL1 MAP3K19 CCDC121 TTI2 ABTB2 FEZF2 CLEC4M CHI3L2 MAPKBP1 SPINK2 GDAP1L1 PRPF39 TGM5 PFDN1 PPOX TBX19 CILK1 TRIM17 PCDHGA8 IQSEC3 VPS9D1 KIAA0586 CACNG3 MLC1 PCDHA9 MYL4 LY6G6C PLCXD1 DLX5 MNMIP1 USP5 RAB11FIP5 SCRN3 OR10J1 CRYBB1 DHX58 NKX2-2 LRP2BP PPFIA3 MDFI APLP1 GPR22 CDC42EP1 ART3 CCDC81 ADGRE1 B3GNT4 PARP16 CCDC15 WDR82 SEMA6C GET3 MPHOSPH10 DPF1 ATP8B4 FAAP24 SLC17A6 LRRC47 HCAR3 NEIL3 HAMP ADORA2A ARC PEX12 MAPK8IP2 HMX1 ARHGDIG ECD ZBTB22 ZIC3 CHST10 GPC5 GPR21 TSNAXIP1 IPO8 EPS8L3 WDR73 VAX2 TSPAN32 TEX14 CDIPT NRXN2 TWF2 B4GALT2 COLGALT2 ZBTB39 LONRF3 HAPLN2 KLHL18 RHBG PPP1R17 PRR4 NR2E1 ADARB2 C6orf47 PCDHA3 ZNF606 PVRIG ST8SIA5 HSPB3 TEX30 MYOZ1 PENK MARCO KPLCE CIAO3 PISD GPR12 ZNF675 ERAL1 PRICKLE3 NDUFB4 FSCN3 DNAI1 MED9 ODAD2 ZNF212 PLEKHF1 SV2C CFHR4 NALF2 GJC2 MYH7 SHROOM2 GABRB1 TAF12 CNTFR IFT20 NCSTN KCNJ6 CUZD1 TTC21B EMC2 ALDH8A1 TRIM21 COX6A2 SETD1B SOX5 RBM4B ARFGAP2 CASQ1 CYC1 ZCWPW1 COQ8B LFNG PRAMEF10 TAGLN3 ZNF385D IL12A PTDSS2 OTUD3 PKDREJ MYBPC3 PARD6A PCDHB6 HP1BP3 CIC CCDC170 KIFC3 NRCAM HIVEP1 ZNF671 OR7A5 ZNF510 WDR45 SLC4A3 SLC6A15 MYO16 COMMD9 PCBP3 CPNE6 SLC6A13 USP20 TSNAX HPCAL4 C6orf15 HLA-DOB SHANK1 CYP46A1 ZNF467 FICD IMPA1 KBTBD11 MICU2 GABRB2 KIF25 H4C5 PEX5L SKAP1 UBTD1 SPATA2L ZNF235 ADCY6 RIMS1 BCKDK MYOT TATDN2 ZNF134 THAP3 PARP3 KCNAB3 GATB BCKDHA RP2 NECAB2 GIN1 RIBC2 ZNF701 SLN COQ6 MRPL28 ADAMTSL2 ZNF480 PMP2 OXA1L CHST8 ZNF835 ANKRD55 FAM3A H2AC18 ZNF230 SLC10A3 RPS26 SEC14L4 TGFBRAP1 DLGAP2 TBPL1 EPCIP SLC18A3 SNX15 GTPBP6 CRYBA2 RABGGTA SLITRK2 SLCO1C1 FEV PSMD9 ROM1 SLC1A7 FSD1 GPR176 SMNDC1 DTNB POMT1 RPA2 ZNF492 TRAPPC13 TRAPPC12 METTL25B DNAL4 FAM90A1 NCAN TMEM242 PHACTR1 C1orf105 STK25 DAGLA ALKBH1 TEX15 DOLPP1 ZNF646 SCN1A ICAM5 RPL34 ZC3H3 MAMLD1 OSGEPL1 ZNF211 CAMK2A FUBP3 MMACHC ZKSCAN4 ARL2BP QPCTL STX5 GPR135 DPEP2 EXOSC10 ZNF264 TMCC2 ZFYVE9 CD300C ZFP37 HSF2BP CDH18 NLGN3 ZBTB6 FAM124B TRAPPC2 MAGEL2 ATP2B3 SPEF1 RHCE GABRG2 TNMD TBC1D19 ASIC3 ZNF175 OSGEP TMUB2 KLHDC4 AP4M1 PEX6 KCNJ4 ZMAT5 RRAGB ANKRD49 MSTN SLC6A12 AP3B2 LY6H MRM1 NOL12 PRKRA POPDC3 NKAIN1 GP5 TAF5L GUCY1A2 FBXO40 BOLA1 FAM131B CCDC106 DNTTIP2 H1-5 NLGN4Y SETD1A LZTR1 OFD1 ANO3 PSD SCN1B CLPS RETN FXYD7 IRF2BP1 IL36G KHDRBS2 TDRD1 GNG3 PLA2G2D SCN5A FAM131A KCNK12 RWDD1 KCNIP1 IL1RAPL1 LEPROT CADPS FUZ CALY PCDHGA9 CHST7 CD3E FGD1 REEP2 CTF1 WDCP SYF2 ATG2A PLPPR4 FAM110D HSF4 TOE1 SGTA TNN POM121 LHB LRRK1 NT5M GPR39 RPAP1 FAM53B TMEM59L MAPK8IP1 P2RY1 CRIP2 SH3GL2 UBXN2B SAMD14 DLK2 ASB9 CNGA3 MYBPC1 TIGD6 AQP6 ACTR1B PLCH2 OR2H2 CAMTA2 SIRT4 SCAMP5 PNOC POU5F1B LBP RSAD1 CCNP COXFA4L2 SNX17 ITGA10 TSC22D4 ZNF257 ARHGAP22 TAF13 ZCCHC8 VCPKMT GPR162 TP53TG3 MORC3 CYREN TFIP11 CCDC177 ABCD2 BEGAIN ADGRG2 TBKBP1 HR NOSIP STAG3 H3C8 SLC6A11 PRSS12 DRC3 ZFP69B COPS7A SCML2 DRP2 SRBD1 RYR2 ITIH2 SLC8A2 WDR25 FBP2 PNPLA2 C11orf16 ARSF PCDHGA1 ZRSR2 ZNF180 MYBPH GPR171 ASGR2 ATP6V1G2 TMEM121 ZNF629 BAHD1 TRIM26 PRKAG1 NHERF2 SGSH KCNE5 CCT6B GPR88 CCDC9 PSKH1 C2orf42 NHLH1 KIAA0319L PMCH IFT54 IGHMBP2 MECR FKTN FAM50B KIF21B IRX5 TMC7 CDK5R2 VPS11 PHKG1 SNAP91 GUCA1A SEC14L5 KIAA0319 DGKB CLK3 BFSP1 RIT2 SIT1 SGCG MYH3 TAF6L GAA GSTT2 H2AC17 CLEC4E ALPK3 DOC2A KIAA0753 MMS19 SIGLEC15 ADAMTS3 RABEPK ACTMAP PRPH2 DLL3 SYT5 RGR ZNF222 POPDC2 SSNA1 MEGF8 GDF9 PHYHIP ASIC4 SUPT5H RDH16 BRME1 NUDT2 CASP5 P2RY6 VPS4A WDR83OS RFPL3 PROC MXD3 TM9SF2 MRPL52 B9D2 CCL27 DNAJB5 YJU2B PLAC1 GGA3 NACAD CFP TMEM11 TNNI3K CAMKV H1-0 TTLL7 ONECUT2 IGSF9B MORN1 SAP130 DYRK3 ANAPC15 LIMD2 CACNG1 GET1 ZNF324 MAST1 SPTB STK32B A4GALT SPATA1 UNC13A R3HDM2 LY6G5C KLC2 STARD5 TAS2R10 MAD2L1BP MYL11 CHIT1 CDH20 SERPINB8 C10orf88 ZNF516 EDC4 ZNF345 ASIC1 TEKT2 NDUFA3 FOXD4L1 ERC2 NDUFA8 KLHL4 YPEL1 CALB2 MED24 PLEKHA4 KCND1 KATNIP RLBP1 PSG3 RFXAP SLC16A2 COG2 HAAO BCO1 SLC6A9 SLC4A5 CDH15 NTNG1 CRB1 CHMP7 ZSCAN26 ZNF8 CD3G KLHL25 INPP5E PCDHB11 CTNNA2 BST1 RPH3A CATSPER2
Column: pone.0040960.s025.xls-TableS2-Unnamed_7
Caption: we also selected 978 probe sets among 1874 nonCAGs (each probeset is detailed in **Table S2**)  Probe sets of each ARSN, DTG, PPI, and nonCAG. (XLS)  Click here for additional data file

Paper: PMC3432027
